Source: Rummagene, which extracts columns of genes from supplementary tables. Genes are given as human symbols even where the study used another organism, and not in the table's order.

Genes (199): REXO2, FH, GFM2, SSBP1, ATP5MG, RAB32, PMPCB, HEBP1, NDUFB4, PANK2, MTX2, SFXN3, SOD2, ERAL1, TIMM8B, MDH2, GPD2, RARS1, TIMCC, GRSF1, MRPL40, DNAJC19, CRYZ, IARS2, UQCRQ, ATP5MF, MRPL49, HSD17B4, ALDH1B1, MTHFS, GAPDH, SLC25A5, DNM1L, GSTK1, ATIC, HINT2, ATP5PD, RPS14, MRPL14, PCCB, ECI1, ACO2, ATXN2, AK2, IMMT, MFF, NFS1, SND1, PYCR2, MDH1, DECR1, CYB5B, COA4, DIABLO, MRPL4, HSPE1, COMT, MCUR1, MRPL48, AK4, QDPR, TXNRD1, CYB5A, DMAC2, PMPCA, PHB2, MCCC2, LAMC1, TOMM34, ATP5F1B, PRDX5, PDP1, ARG2, GCSH, PHB1, MMAB, PRDX3, OAT, CASP8, MRPS14, LYPLA1, HIGD1A, HINT1, PAICS, ACACA, SHMT2, ATP5ME, GRPEL2, SDHA, SPTLC2, UQCRC2, ACAA2, TOMM40, LRPPRC, ACADVL, SPR, ECH1, HSD17B10, HIBADH, DLST, MIX23, MTHFD1, CLIC4, ACLY, PRDX4, PTCD3, GPI, COX5A, GLUD1, MTHFD1L, TUBB3, GSR, NDUFS3, ECHS1, UQCRH, POLDIP2, CCT7, HMBS, HSPA9, COX20, CPT1A, VDAC2, OPA1, MTCH2, ATP5F1A, GOT2, PNPT1, RDH11, DCXR, TOMM22, AIFM1, CHCHD2, TARS1, COA7, ELAC2, AARS2, GRPEL1, APOOL, PSMA6, CYC1, TPI1, ATP5PB, SFXN1, SOD1, PRDX6, STOML2, VDAC1, AHCYL1, FKBP8, PYCR1, P4HB, FASN, TUFM, PARK7, OXCT1, PDHB, ACADM, DLD, RPS18, MRPS16, ACAT1, LDHB, SLC25A3, SUCLG1, TKT, SLC16A1, KARS1, CBR3, ATP5PO, SLC16A7, NIT2, NUDT5, TRAP1, BAX, SFXN4, ARMC10, C1QBP, CHCHD3, SLC25A13, RPL10A, SLC25A11, PAM16, CS, MRPS34, DBI, GDAP1, ACO1, MAVS, HADHA, MRPL10, RAB11FIP5, DUT, OGDH, GRHPR, IDI1, COX17, PC, MRPL39, HSPD1
Column: 12915_2020_740_MOESM9_ESM.xlsx-TRAP1_KOvWT_Mito-Gene_names
Caption: proteins could be detected, of which 200 were detected in all replicates (Additional file **9**)  Additional file 9: Table S5. List of mitochondrial proteins identified in the SILAC analysis comparing WT to TRAP1 KO UMUC3 cells. Note that only those proteins were considered that were identified and quantitated in all three replicates

Genes (586): TIMM50, CALU, CDC42BPB, RALA, ANXA1, VDAC3, ALG1, SCD5, ATXN10, IRS4, AP2S1, MPRIP, FLOT1, AHSA1, DHX15, PTK7, SEC62, P4HB, STAU2, MDC1, TEX10, PRPF19, POF1B, LMAN1, PSIP1, SRPRB, MTDH, APMAP, TRIM4, CNNM4, SFPQ, NONO, EDC4, TOP1, RBBP6, MT-CO2, DRG1, SNTB2, RAN, ARF5, RHOT1, TRAP1, ANXA5, NSDHL, GRIA4, NSUN2, ELAVL1, TWNK, BLOC1S1, NME1, H1-10, ORC5, ARL1, LETM1, ACOT7, DHCR7, RAB18, IPO4, RAP1B, LDHA, SRPRA, SFXN1, COPB2, LMNB1, PPP1R12A, TAF3, EMC4, RCC2, PTPRF, LMNA, AGK, IMP3, TNPO3, SPNS1, ESYT1, TPP1, LBR, RAB8A, HSPA8, NUP98, TMED9, UBAC2, H2AZ2, DERL1, SPCS3, LIN7C, NOL11, JCHAIN, GRIK4, GTF2I, HCFC1, LRGUK, PLCG2, ARL6IP5, NUP35, RAB9B, RRAS2, KTN1, SRCAP, ACTN1, ARF3, SMC1A, FASTKD4, ALDH18A1, RTN3, AP2A1, HADHB, DHX9, CISD2, H2AC25, MRPL58, ZNF26, CHD4, HSD17B10, MFN1, SLC25A32, IPO7, AAAS, RPL14, PMPCB, NUDC, MSH6, PRR4, CPNE3, HNRNPF, RFC3, KDM5B, DSG2, PKP4, PLCB3, FLNB, CLN6, DDX20, FXR1, TFB1M, ATP5PD, PLOD1, SNRPD3, ASAP1, HLTF, PIGX, PRDX6, ATP5ME, SCRIB, P4HA2, NPC1, EEF2, SCO1, PNPT1, NPM1, PDIA3, FAF2, NFXL1, STOM, DDOST, PIGT, RAB10, COQ8A, TLN1, MSH2, CDC42, TFRC, FHDC1, LAMP1, TRIM28, HNRNPM, EVI2B, UTP18, CHAF1A, ACAD9, DDB1, DDX18, RABL3, LIMA1, RAB14, CKAP4, NISCH, ZMYM3, PREB, MYL6, PPIB, CDC42EP1, RBBP4, RFC4, BTAF1, PHGDH, PPP1CA, RAB13, DCD, BAZ1B, TGM3, PTBP1, AIFM1, TP53, MYO1E, EIF3F, LYN, OXA1L, CALR, ATP4A, MYO6, RAB35, RAD50, ACSL3, LONP2, AP1B1, PMM1, SEC63, MYH10, ADD1, NOP56, PIGS, ILF2, DOCK1, CDK1, MYO1C, DDX3X, RTN4, MTPAP, DAD1, GIPC1, HMGN2, XRCC6, TJP2, EMD, APOA1, VDAC1, DCAKD, EIF3A, ALDOA, RAB34, FBXW11, TIMM21, VMA21, SYPL1, RFC1, HSDL2, SNRPD2, AHCY, TIMM13, DCAF1, XPO1, AKAP1, NAT10, KPNB1, DDX50, ERAL1, MTCH2, USP9X, MTCH1, FAS, C1QB, HNRNPU, ECM1, ABCD3, EFR3A, PTAR1, ARPC4, PA2G4, EEF1D, NME2, CMC1, SDHA, VRK1, RAB7A, DUT, GNPAT, HNRNPL, AP1G1, MTX1, EIF3L, S100A6, ACAA1, HNRNPR, FUBP3, GHITM, PCBP2, PEX3, IPO5, DDX5, SRSF3, AP3B1, RAB23, HSPB1, KIF2A, DBF4, CEPT1, DDX28, RAB1A, RCN1, TIMM44, ATP5MG, AP2M1, UFL1, MTA1, ARCN1, MYO15A, RRBP1, ARF6, MGME1, PPP1CB, RFC5, NUMA1, PCM1, TGM1, MYO1D, HNRNPK, POTEE, GNA13, RAB2A, RAB1B, ICMT, YIF1A, TRABD, MMGT1, ABCB7, PIK3R2, ADAR, EFHD2, ESYT2, RAC1, MAGT1, MT-ATP6, FLNA, DPM3, MOGS, DHX34, PDS5A, MPC2, SCFD1, ASPH, PGK1, SSBP1, TUFM, PALS1, SSRP1, EMC2, P4HA1, BRD8, CLPX, RHOA, AHCTF1, PDIA6, AUP1, WAPL, TMX2, TMEM9, SPCS2, GANAB, MGST3, RFT1, EIF3B, ASNS, ACTC1, HAX1, SFXN2, PRDX1, C1QBP, WFS1, DDX17, EXTL2, CLPB, SAMM50, RAB21, VAPA, SMC4, GLIPR2, DDX1, HBD, NCLN, TMCC3, ATP5PO, WDHD1, SFXN4, ALG6, PCBP1, NOMO1, VDAC2, ALYREF, SCO2, DKC1, CSE1L, MATR3, RHOT2, DSG4, TIMM23, HACD3, ZMPSTE24, TNPO1, LACRT, PHB2, PPP1R3A, ADNP, CPT1A, OAT, UBE2N, GPD2, FARP2, PIGK, SURF4, YIF1B, FLII, ACTB, BANF1, EMC3, UPF1, PHB1, ARL8B, AZGP1, CKAP2, SPAG1, DOCK7, GNAI3, PPIA, COPB1, TOMM40, TKT, DGKE, JAGN1, FLOT2, AP1M1, TMCO1, NOL6, EEF1A1, HYOU1, RBM14, NUP93, EMC7, PABPC3, HDAC1, DSG1, CMC2, HSPA9, TOP2A, STT3B, PRKDC, TENM3, PIGU, GRSF1, CLIP1, RCC1, PGAM5, BAZ1A, UBTF, MFN2, H1-0, UQCRC1, SMC3, STIM1, VAPB, ARF4, CNIH4, ILK, RAB29, DSC1, ANXA2, TTC3, MYH9, EEF1B2, COPA, NCOA5, STT3A, ACSL1, HADHA, DPM1, CKAP5, U2AF1, CHTOP, HMGN1, PI4KA, BLMH, RPN2, RPN1, FARP1, FUS, CDIPT, SPTBN1, POLDIP3, ACLY, VRK2, AP2B1, EVC, DNMT1, HSPA5, NRAP, THEM6, DHX38, NTPCR, HDHD5, AP2A2, RBMX, RGS11, SF3B3, TOMM22, NDC1, AS3MT, MYO1B, DDX21, TRPM6, MYH14, RCN2, TMX1, TFAM, DHX30, FKBP8, NBAS, NOP58, LAG3, RAB5A, SAR1B, P3H1, WDR36, GCNT3, KIF23, LCN1, PYCR2, MIB1, TOP2B, ZIM2, HDAC2, HACL2, PARP1, EEF1G, NVL, EMC1, TECR, GSTK1, HNRNPC, HM13, UQCRC2, CAND1, SBSN, KLHL7, ITSN2, SRP68, THOC2, RBP2, LSR, SND1, RAB5C, RHEB, PKP2, SV2A, TBR1, GLYR1, GCN1, MAP4, ABCF2, ACTN4, HNRNPD, CDSN, PDS5B, TRA2B, MCM7, SLC25A10, NSF, COIL, PRDX4, PGAM1, WDR6, DDX6, CAPZB, FMNL3, SAFB, SIX1, LMNB2, AP1G2, ILF3, YIPF5, BCAP31, MTX2, TBL2, FYN, PTCD3, XRCC5, DNM2, CENPV, ABCF1, UBC, MTA2, AMOT, PKP1, NOP2, PRDX3, ABCA5, TMED7
Column: 12915_2020_740_MOESM7_ESM.xlsx-Summary-GeneSymbol
Caption: E115A/R402A and ΔStrap overexpressed in HEK293T cells (Additional file 6: Figure S4a; Additional file **7**)  Additional file 7: Table S3. List of all identified proteins pulled down with TRAP1 using an IP-MS analysis with WT TRAP1, and the TRAP1 mutants E115A/R402A and ΔStrap

Genes (47): DHX30, SRPRA, SLC25A10, ATP5MG, SFXN1, EMC1, AGK, RCN2, MTCH1, PHB1, MT-CO2, VDAC3, ABCD3, PYCR2, UBC, FAS, DDX28, HSDL2, HADHB, UQCRC2, RHOT2, TOMM40, PGAM5, HSPA5, MTCH2, CLPB, ATP5PO, C1QBP, TRAP1, TIMM50, BTAF1, HSPA9, XRCC6, TFAM, VDAC1, HSPA8, SAMM50, PHB2, ALDH18A1, VDAC2, PRKDC, CMC2, AIFM1, HADHA, CMC1, PTCD3, TUFM
Column: 12915_2020_740_MOESM8_ESM.xlsx-Summary-GeneSymbol
Caption: to proteins with 4 or more identified unique peptides. This yielded a list of **8**  Additional file 8: Table S4. List of high confidence TRAP1 interacting proteins (from Additional file 10: Table S3) filtered for mitochondrial localization and a minimum of 4 or more identified unique peptides (with a few exceptions)

Paper: PMC6986101
